Paper: PMC6513434
Source: Rummagene, which extracts columns of genes from supplementary tables. Genes are given as human symbols even where the study used another organism, and not in the table's order.

Column: pone.0216503.s001.xlsx-Table_1-Unnamed_1
Caption: for 5 min at 72°C. The primer pairs used for RT-PCR analysis are in **S1 Table**  Information of RT-PCR primers.(XLSX)  Click here for additional data file
Genes (12): CHST15, F13A1, FBXL7, LRRN4, NOS2, PDE10A, PDGFB, PSMG1, RBM24, RFX4, VWA3A, ZMAT4

Column: pone.0216503.s001.xlsx-Table_2-Unnamed_1
Caption: for 5 min at 72°C. The primer pairs used for RT-PCR analysis are in **S1 Table**  Information of RT-PCR primers.(XLSX)  Click here for additional data file
Genes (18): ADAMTS9, ALOX5AP, BHLHE41, C10orf90, CCR1, CHRNA1, KCNH1, NOS3, NRP2, OTX2, PRR16, PURG, SCML4, SERTAD4, SHC3, SOBP, SSPN, UGT2B7

Column: pone.0216503.s001.xlsx-Supplementary_Table_S1-Unnamed_1
Caption: for 5 min at 72°C. The primer pairs used for RT-PCR analysis are in **S1 Table**  Information of RT-PCR primers.(XLSX)  Click here for additional data file
Genes (51): ABCA1, ABCA10, ABCA12, ABCA13, ABCA2, ABCA3, ABCA4, ABCA5, ABCA6, ABCA7, ABCA8, ABCA9, ABCB1, ABCB10, ABCB11, ABCB4, ABCB5, ABCB6, ABCB7, ABCB8, ABCB9, ABCC1, ABCC10, ABCC11, ABCC12, ABCC2, ABCC3, ABCC4, ABCC5, ABCC6, ABCC8, ABCC9, ABCD1, ABCD2, ABCD3, ABCD4, ABCE1, ABCF1, ABCF2, ABCF3, ABCG1, ABCG2, ABCG4, ABCG5, ABCG8, CFTR, GAPDH, SLC15A1, SLC15A2, TAP1, TAP2
